Paper: PMC5134773
Source: Rummagene, which extracts columns of genes from supplementary tables. Genes are given as human symbols even where the study used another organism, and not in the table's order.

Column: md-95-e5447-s004.xlsx-PM-List_of_somatic_mutations_found_in_PM
Caption: Supplemental Digital Content
Genes (26): GIMAP8, LYLDT1, BAP1, AXIN1, SETD2, NADSYN1, WDFY3, DIAPH2, VANGL1, ABTB2, SEC61B, TNS3, SYCP1, ALK, ADGRD2, IQCH, RYR2, SYNE1, MIS18BP1, WT1, SLC6A9, RNPS1, NT5C3A, RAD52, PLAC1, GLS

Column: md-95-e5447-s003.xlsx-SCC-List_of_somatic_mutations_found_in_SCC
Caption: Supplemental Digital Content
Genes (350): RFX3, MTFR1, UPF1, SIDT1, SEPTIN4, MIER1, OR1J2, CD163L1, MTCL1, SUN1, LILRB5, ADAM23, RWDD1, ITPRID2, FAT3, GRIN2C, ROBO1, FAT4, NFATC1, EWSR1, LDLRAD3, CELF4, TMEM266, DMD, PTPN5, SPDEF, SLC17A3, ZFHX4, SLC17A6, UCP1, MYH7B, FAM185A, BRINP2, AMDHD1, GPC6, GPHN, SYNGR4, FGD6, MTG1, RYR3, TUB, TTLL6, SMOC2, TDG, TNRC6A, HCAR1, OTOF, SCNN1D, USP15, KCNU1, PPFIA2, DLG2, SHPRH, DIDO1, RIF1, CLEC4A, TXLNB, RYR2, EPB41L2, LILRA2, SNX20, ABCA13, TARS1, COL4A2, HELLS, PTPRK, DNAAF9, PSMD13, NKX6-1, MAP3K15, SMARCA2, LCORL, SETD1B, ZNF805, FER1L6, HELB, DOCK10, ANO4, TAF4B, COL5A3, HUWE1, USHBP1, NRG3, SBK3, FIG4, NAALAD2, TARM1, LOXHD1, CIITA, SHCBP1, DNAH14, FBLL1, LOX, PZP, CLEC2D, PLXNA3, PNPT1, TP53INP1, TRIM24, CR1, ANKRD26, RNF6, BCAS3, FPR2, KCNH6, IGSF8, CAPN6, MYRIP, OR8A1, NXPE3, ITPRID1, HS3ST5, POLA1, DYNAP, ELAPOR2, CFAP251, GDF6, CEACAM20, C8B, ACTL6A, CDH19, STAT1, CCT3, OR5M1, ST3GAL4, OR6K6, KAT6A, EIF2AK2, URB2, KMT2B, FCRL3, OR4C5, TSPAN9, MAP3K4, AXDND1, SHANK1, CRHBP, DLGAP2, TENM3, CDH10, KRT23, ARHGEF7, NLRP2, DMRT1, AGBL3, PARP15, TRIOBP, PEG3, ZNF397, RAMP3, LAMB1, TMPRSS7, ERICH3, PTK2, SIRT5, SFRP1, ATR, ADGB, ZNF93, STAB2, ADCY2, PPARGC1A, GIPC2, PDE1C, SFRP4, TAS2R7, SLIT1, NOS2, POLR3A, BRINP3, PCDH11X, SLC38A12, TIGD4, BMAL1, MYO15A, MYBL1, ERMARD, EPS15L1, OR7G3, CNTN5, MYH1, PROM2, ANGPTL2, PRUNE2, RNF151, OR2L5, CEP152, NEUROG2, ZNF804A, CGB2, CIT, RHPN2, TNK2, SP8, POM121L12, ARHGEF25, TLDC2, WAC, CCDC88C, FAF2, PACRG, NEFH, C19orf81, COL11A1, ZNF496, TAF3, KPRP, GAS2L3, NDUFS1, ADAMTSL1, ARNT, DGKK, CHCHD3, FAM149A, RELN, TMT1A, SLC2A13, SRRM4, GIMAP4, TRIM37, DEPDC7, RNF216, ATP2B1, MARS2, TBC1D32, TULP1, TATDN3, BEND2, PROK1, CDH2, A2ML1, MAML3, MARK3, ALG13, MAN1A2, TRHDE, CYP8B1, CKAP5, PCARE, TRIM54, RUNDC3A, NAV1, DNAH5, TMEM221, RAPGEF1, TMPRSS15, BDP1, ASPH, SSX2IP, HENMT1, ROS1, CROCC, WDR11, USH2A, ATP8B4, ZNF343, RP1, ABCA9, OR4N2, AEBP1, TTN, LIMCH1, CREB3L2, ST6GALNAC3, TIAM1, STK33, ACACA, HCN1, C19orf44, IGF2BP2, EXOC2, NPR1, PDE6G, KLF10, ZNF837, PRSS55, CYB5R2, FASTKD3, MYO16, MORC3, PVR, HYDIN, LAPTM4B, TENT4A, PHKB, SLIT2, NDUFA5, CUBN, CMYA5, SCRN1, DMBX1, DDX60L, ESRRG, LRRIQ1, CALCOCO1, MARCHF6, PCLO, TAX1BP1, TMTC1, THOC5, SYNJ2, ENPP2, NCKAP1, IGFN1, TULP4, MROH7, COL19A1, ANKRD60, MTOR, FKBP5, ATP6V0A1, DNMT1, SLC6A16, CDC73, HIVEP1, HDAC9, XIRP2, DCC, RUVBL2, LRRC7, LSAMP, COL22A1, CCP110, TRMT6, SPP1, SLCO6A1, TGM3, C2CD3, FAM217B, ZGRF1, ADAMTS3, MASTL, LRP1B, MB21D2, SYNE1, L1CAM, ANK2, CFAP73, FREM1, NFE2L2, CILK1, HPR, MAG, GSX2, GRM7, MYO6, SCN10A, AP5Z1, A2M, DOLPP1

Column: md-95-e5447-s002.xlsx-ADC-List_of_somatic_mutations_found_in_ADC
Caption: Supplemental Digital Content
Genes (324): FSTL5, GP1BA, CHD7, TXLNB, UBQLNL, POLR1B, TKTL2, UGT2A2, ROR2, ZFHX2, RGS12, POP1, RFX6, DENND5A, SLC12A6, CKM, BCL11A, SCN1A, MUC16, NBAS, C1orf53, EDNRB, ZNF716, OTOGL, H3C6, FLRT2, MAP3K4, OR14C36, SPATA4, SCGB1D2, BAZ1B, PIGX, ARK2N, KMT2D, SLC9A4, CD101, LRRIQ3, KNL1, USP29, MTHFD1, GBA3, THRB, MFSD11, PLEKHG7, LRRC66, CCDC186, ALG3, DRG1, ECE2, ADH7, KCNB1, PRR12, VCP, ZFP90, SCTR, SERPINA6, TRANK1, GPNMB, PHLPP1, SLC12A7, DGKI, FBLIM1, OR4K2, OR8B8, ANK2, TP53, GDF2, VPS54, CNBD1, COL3A1, SLC4A10, ANKRD13A, FASTKD2, PCM1, RETREG3, PFKL, AKAP6, ALK, CST11, BCL9, ADGRL3, FAT3, SLC4A5, CTNND1, LRPPRC, FBN2, KIF13B, ZNF763, HSD17B12, CSMD3, HIRIP3, GTF3C2, UBXN1, PCDH15, DNAH9, PNLIPRP3, KCNJ9, SHISA6, PPP3CA, EGR2, LGALS16, VMP1, DPP8, IFT56, OR6C3, SLMAP, TBC1D31, HFM1, LGALS12, IL23R, MYO1F, ISY1-RAB43, ECT2L, L3MBTL1, SYNE1, IQCF6, ADAM12, SIGLEC1, ACADM, IKBKB, TBCEL, MGAM, BCAS1, TSPAN2, ZNF383, TTC7B, PMVK, HKDC1, WDFY3, SLC22A15, BTBD18, EHHADH, ABCC12, SBK2, LRRC4C, BIRC6, GALNT8, SLC10A6, LYNX1, DYSF, KCNAB2, CACNA1I, THSD7A, PROCA1, ZNF318, SPEG, GLI2, DEPDC1B, ELMOD1, XKR7, ZNF230, PPP1R16B, MUC5AC, SLC45A1, DNAH10, SVEP1, RPRD1A, OR6C74, CSMD2, QTMAN, NUP205, ACSBG1, RAPGEF4, RTTN, MKI67, MICAL3, ITSN1, FBXL13, PSG8, OR5L1, GMEB2, XKR6, ZNF10, C2CD4C, KRAS, SCN11A, TCHH, SLC16A10, ACSM2A, MAGEA10, OR51B6, ILDR2, FBXO10, RAB3IL1, KHDC1L, ZNF831, SRSF8, THAP9, UGGT1, ZC3H14, OR4N2, SNX31, OBSCN, CAPSL, SIM1, NLRP2, WNT6, TRIP12, ADAMTS16, ENPEP, ANTXRL, MITF, SLC18A3, SIPA1L3, PLPP4, DPP10, SNAPC4, MX2, PTPRN, TADA3, FAM234A, ATP9B, MMRN1, NF1, OR4A15, BHLHE22, MBD5, DNAH3, OR2A14, RET, MCM7, HOOK1, TDP1, LGI1, FGD5, TRPV5, SLAMF6, TENM3, PPP4R3C, SLC40A1, ABCD2, SRXN1, SLC26A7, GABRG1, SCRIB, TBX3, PLEC, MAP1A, KIF11, COL20A1, SPTA1, MDH2, ATP9A, KIF26A, ABI3BP, HIVEP1, DOCK10, AKAP4, FCAR, BANK1, KANK2, BARX2, PIEZO2, ABCA10, ZMYM1, CSPP1, SCNN1G, ABCG4, WNK3, DHX35, ALX4, TMEM270, ZNF518A, CUX2, KRTAP19-5, NAP1L4, USH2A, GRIN3A, SULT1E1, CEMIP2, CFAP46, GASK1B, SI, PAPPA2, ZMAT3, POLQ, VPS41, AP2B1, SPATA31D1, PRRG3, TOPORS, MAMDC4, TMCC2, GRIN2C, GIPC3, HGF, REL, KHDRBS3, CPNE6, RIMBP2, AREL1, CPZ, MAP2K1, PLEKHG3, WDR70, NAAA, PLPPR4, ZNF106, LCN9, KCNT1, LRTM3, TYW1, SMARCA2, PCDHA9, FLT3, OTOL1, FAM171A1, NEB, OR2T34, PCLO, TRAPPC10, NID2, HTT, PTPRN2, POGK, GSK3B, TP63, PPP2R5C, CFAP65, PCDH10, ROS1, EPPK1, RTN1, ACTN2
